Paper: PMC10238271
Source: Rummagene, which extracts columns of genes from supplementary tables. Genes are given as human symbols even where the study used another organism, and not in the table's order.

Column: 41388_2023_2678_MOESM8_ESM.pdf-0-Gene
Caption: upregulated mRNAs were identified upon overexpression of circSPIRE1 (fold change>2, p < 0.05) (Table **S6**)  supplementary table 6
Genes (44): NPPB, PMFBP1, SOSTDC1, IQUB, TBX1, SPRR2E, CLEC4A, DNAI7, LCE1A, ARID3C, FOXA3, TIPE2, PRIMA1, MUC5B, CRLF1, IL20RA, PLD5, DAPP1, CALML3, POU3F1, DNM3, GJB6, GREB1L, RUNX3, FA2H, LCE1C, THBS4, C1orf226, HBB, MAFA, CAPNS2, SACK1A, BARX2, COL21A1, PCDHB11, INHBC, CA8, APOBR, TPSAB1, FOXN1, GPR20, BSPRY, SYNPO2L, WNT11

Column: 41388_2023_2678_MOESM8_ESM.pdf-1-AQP9
Caption: upregulated mRNAs were identified upon overexpression of circSPIRE1 (fold change>2, p < 0.05) (Table **S6**)  supplementary table 6
Genes (40): CCL20, RIPOR2, CA9, DRC12, CSF2RB, HBA2, FGFR2, A2ML1, DCLK1, APCDD1, F2, KHK, CCDC110, CYBB, SERPINB12, ODAD3, KLHL14, SLC22A11, PROX2, PECAM1, THBS4, TUBB4A, SMTNL2, GALNT3, SLC17A3, GPR17, PI16, CERS1, PKD1L2, KY, CXCL12, PIP, TMPRSS13, KRTDAP, AFF2, CGB2, CDH16, KLK7, LCE1C, FBXO2

Column: 41388_2023_2678_MOESM8_ESM.pdf-2-CDH16
Caption: upregulated mRNAs were identified upon overexpression of circSPIRE1 (fold change>2, p < 0.05) (Table **S6**)  supplementary table 6
Genes (45): DNAJC12, VWF, NLGN4Y, KRTDAP, EFHC2, PKLR, FUT7, THEMIS2, FREY1, DNAH2, SLC7A8, ZNF596, GRIP2, SLC17A3, HLA-DRA, CAPN3, CFB, VWA2, NTRK3, FGFR2, TMPRSS13, DSG1, KPRP, A2ML1, ACTL8, GPR17, CASP14, MYO15B, CA8, SATL1, CXCL12, UNC13A, HMCN2, PCDH15, FBLN2, ERBB3, CCDC110, NPFF, PPP1R42, APOM, TCEANC, SCGB2A2, PAX5, CCL20, CDH16

Column: 41388_2023_2678_MOESM8_ESM.pdf-3-PAX5
Caption: upregulated mRNAs were identified upon overexpression of circSPIRE1 (fold change>2, p < 0.05) (Table **S6**)  supplementary table 6
Genes (36): ZNF596, CALB2, SBSN, DSC1, SLC9A9, TMEM121, THEMIS2, HOPX, ACKR3, NOX5, CTSE, PTGDS, KRT2, IFITM1, CYP7B1, CIMAP1B, ELMO1, IGIP, QKI, BMF, PAX5, ZNF467, ZNF575, PRR16, CAPN3, SPINK5, GTF2IRD2B, DMKN, RIBC1, RND1, FBLN2, MISP, KCNJ12, ATP8A1, TMEM273, MYO7B

Column: 41388_2023_2678_MOESM8_ESM.pdf-4-NEURL3
Caption: upregulated mRNAs were identified upon overexpression of circSPIRE1 (fold change>2, p < 0.05) (Table **S6**)  supplementary table 6
Genes (49): MASP2, RYR2, KRT33B, CD6, CD248, FAM156B, DHH, GALNT5, CLDN11, BMF, TMEM273, NMNAT2, ADAMTS15, PTGIR, MMP3, ADAMTS18, TRPA1, ANO9, KRT222, CD22, SVEP1, DSC1, MMP1, HLA-DOB, TRIM17, ZNF311, DNER, FEZ1, DISC1, PABPC3, HUS1B, COLEC10, EGR1, NEURL3, CALHM6, RIPOR3, DMKN, HSD17B6, OGDHL, ANGPT1, GOLGA7B, PDE11A, ELFN1, PDE5A, LSP1, RALGPS1, SLFNL1, CIB2, PDGFB

Column: 41388_2023_2678_MOESM8_ESM.pdf-5-ZNF311
Caption: upregulated mRNAs were identified upon overexpression of circSPIRE1 (fold change>2, p < 0.05) (Table **S6**)  supplementary table 6
Genes (29): CELF6, CFHR1, TTC9B, TMEM86A, SERPINB2, CLDN11, DUSP2, ANO4, IL13RA2, CLDND2, JAKMIP3, SLFNL1, OGDHL, PDGFRA, SRPK3, POSTN, TBX5, ABCA13, PREX1, RIPOR3, CHRM2, EYS, DDR2, FAM78B, C2, CLDN10, ARL17A, SGIP1, SLC39A5

Column: 41388_2023_2678_MOESM8_ESM.pdf-6-SGIP1
Caption: upregulated mRNAs were identified upon overexpression of circSPIRE1 (fold change>2, p < 0.05) (Table **S6**)  supplementary table 6
Genes (37): PBX1, ADCY10, GPA33, C14orf132, PRKG1, CRCT1, ADGRF1, SALL2, APOBEC3D, PDE6B, DDR2, FHIT, PGLYRP1, C2, CHST4, JAKMIP3, BDKRB2, KISS1, TRIM54, IVL, ZNF582, RGS7, SEMA6D, RDM1, TOX2, SRPK3, KCNS1, HGF, SAMD13, IGFBP5, TMEM35A, VASH2, ARL17A, CLDN10, CA7, RHD, CELF6

Column: 41388_2023_2678_MOESM8_ESM.pdf-7-TMC5
Caption: upregulated mRNAs were identified upon overexpression of circSPIRE1 (fold change>2, p < 0.05) (Table **S6**)  supplementary table 6
Genes (22): GRHL3, KLRF1, PCDHGA5, FOXF1, TSACC, RSPH10B, GRIA4, MYOZ3, PCDHGA12, TAS2R3, S100A9, ADGRG3, CFAP299, SPRR3, SPIB, TMC5, RHD, S100A8, DCAF8L2, RTL5, TMEM151B, PDE6B
